Source: Rummagene, which extracts columns of genes from supplementary tables. Genes are given as human symbols even where the study used another organism, and not in the table's order.

Genes (5): RPS18 RPS20 RPS23 RPS24 RPS5
Column: jo5c00740_si_001.pdf-0-page

Paper: PMC12210268
